Gene lists read by software from the paper's tables and supplementary files (Rummagene). Names were converted to human gene symbols, whatever the organism studied; row order is not kept.

Genes (61): ADAMTS2, MRPL43, STAG3, ZC2HC1A, ZDHHC21, RANBP1, GPER1, KIR2DS4, PLXNB3, TMT1A, DLEC1, TNFRSF13C, UQCC2, NUAK1, ZBTB20, DNAH11, APC2, MRPL36, IFI27L2, DRC4, C4BPA, SOX4, MACROD2, IFI27L1, RPL17, KIR2DL2, TIGIT, MTDH, PNMT, MAP3K10, KRT72, SLC35G5, FRMD4A, FABP4, WWOX, RGS9, LGALS1, MICOS13, COMTD1, NAA38, SURF2, MEDAG, ZNF80, RPL34, ALDH7A1, PIF1, CFAP45, GATD1, POU5F1, VSIG4, C1QB, NDUFB7, CCDC167, PRAC1, RPL26, REEP2, ADAM17, ANKRD28, CRIP1, AGPAT4, CLIC3
Column: pone.0082638.s003.xls-Feuille1-HGNC_SYMBOL
Caption: non-severe PE, we found 116 probes (69 genes) that were upmodulated in severe PE (**Table S3**)  Genes modulated in severe pre-eclampsia versus non-severe pre-eclampsia. List of the modulated genes in severe pre-eclampsia with probe IDs, gene symbols and fold-changes. both methods was 0.6.(XLS)  Click here for additional data file

Genes (176): TAF2, MON2, IFI27L2, SLC35G5, TLR4, AP1G1, DOCK4, CCDC167, PREPL, SLC71A1, C9orf72, SENP6, CDC42SE2, CUL3, TMEM165, PHC3, VCPKMT, TP53BP2, HP1BP3, DLEC1, DNAJC13, XRN2, PARP8, GNA13, TAF4, PBRM1, EEPD1, RAB5A, TMEM87B, SURF2, F2RL1, CRLF3, CRIP1, SMAP2, ACVR1, KBTBD2, WWOX, PRDX3, SUSD6, RAB11A, PLD1, GATD1, GALNT7, PELI1, LGALS1, RASA1, SBF2, SLC35A5, LRRC58, CCR1, USP42, PNRC1, PROSER2, STX3, ZFAND5, TCAF2, ANP32A, EXOC5, VTA1, RPRD1A, PHIP, PPM1B, RNF111, MICOS13, TIGIT, MIA2, SYNCRIP, HBB, NDUFB7, RIC1, CTCF, PTPN11, ACAP2, FRY, ELF1, LRRFIP1, RGS9, HHEX, RHOQ, SEC23A, NDFIP1, SH3KBP1, RALGPS1, CHMP2B, KIR2DS4, BOD1L1, TRAPPC8, CPEB2, CD46, DHX15, MAP3K10, PIP4P2, USP6, DPH6, ZDHHC21, USP15, TMEM33, OSBPL8, MED23, SLC15A4, PTMA, WDR82, NAA38, SNAP23, PTGS2, GCA, MME, SGK1, KIR2DL2, USP25, CPD, CDC50A, UQCC3, USP32, UBXN2B, PITPNC1, BACH1, TMEM64, TXNIP, SKAP2, VPS4B, SEC24D, PHF20, STAG3, DNAH11, PTP4A1, WDR47, ACTR2, TMEFF2, COMTD1, AASDHPPT, CCNG2, SGPP1, THBD, SOAT1, RNASEL, MEST, EFHB, CCNT2, MAEA, RAD21, RAB1A, ZBTB20, PPFIA1, CACUL1, ZEB2, SEC24B, MAP2K1, USF3, HINT2, ZMIZ1, MTM1, SYNJ1, CNTLN, NEIL1, NAMPT, SNX10, AGGF1, PPM1H, UQCC2, PRKAR1A, YTHDF3, DPYD, SLC33A1, IFI27L1, MRPL36, ZNF80, KHDC4, MTDH, CAPRIN1, EIF4G2, COG3, VAPA, CLINT1, CLIC3, METAP1
Column: pone.0082638.s002.xls-Feuille1-HGNC_SYMBOL
Caption: in PE, 161 probes (150 genes) were downmodulated and 78 (45 genes) were upmodulated (**Table S2**)  Genes modulated in pre-eclampsia (severe or non severe, versus control women). List of the modulated genes in pre-eclampsia with probe IDs, gene symbols and fold-changes.(XLS)  Click here for additional data file

Paper: PMC3859491
